Gene lists read by software from the paper's tables and supplementary files (Rummagene). Names were converted to human gene symbols, whatever the organism studied; row order is not kept.

Genes (5): ATG12, ATG3, ATG4A, ATG7, GABARAP
Column: 13024_2024_784_MOESM1_ESM.pdf-0-Unnamed_1

Genes (26): ATG4A, ATG4B, ATG4C, CDK5RAP3, DDRGK1, GABARAP, GABARAPL1, GABARAPL2, ISG15, MAP1LC3A, MAP1LC3B, MAP1LC3B2, NEDD8, SENP1, SENP2, SENP3, SENP5, SENP6, SENP7, SENP8, SUMO1, SUMO2, SUMO3, UBD, UFL1, USP18
Column: 13024_2024_784_MOESM1_ESM.pdf-6-UFL1

Genes (23): ATG10, ATG12, ATG3, ATG5, ATG7, HERC5, NAE1, PRKN, RANBP2, RBX1, RNF38, RNF7, SAE1, TRIM25, UBA2, UBA3, UBA7, UBE2I, UBE2L6, UBE2M, UBE2Z, USE1, ZNF451
Column: 13024_2024_784_MOESM1_ESM.pdf-7-ATG4D

Genes (32): ATM, ATR, BRCA1, BRCA2, CDK1, CDK2, CDKN1A, CHEK1, CHEK2, DCLRE1C, GADD45A, GADD45B, GADD45G, LIG4, MDM2, MRE11, NBN, NHEJ1, PALB2, PRKDC, RAD50, RAD51, RAD52, RPA1, RPA2, RPA3, TP53, TP53BP1, WEE1, XRCC4, XRCC5, XRCC6
Column: 13024_2024_784_MOESM1_ESM.pdf-12-Unnamed_0

Paper: PMC11656649
